Paper: PMC8058997
Gene lists read by software from the paper's tables and supplementary files (Rummagene). Names were converted to human gene symbols, whatever the organism studied; row order is not kept.

Column: 12885_2021_8173_MOESM8_ESM.docx-0-Gene
Caption: Kaplan-Meier analysis and log-rank test, a total of 20 DEmRNAs (ADH4, APOA5, CAP2, C7, CDKN**3**)  Additional file 8
Genes (20): FCN3, MELK, INMT, UBE2T, DNASE1L3, C7, CLEC1B, SERPINA4, CDKN3, SLC38A4, TAT, ADH4, CRHBP, HGFAC, CAP2, PLAC8, LCAT, APOA5, SLC10A1, STAB2

Column: 12885_2021_8173_MOESM7_ESM.docx-0-Gene
Caption: GAPDH expression level and quantified using the 2-ΔΔCT method. The primers are listed in **Supplementary Table S2**  Additional file 7
Genes (5): DNASE1L3, HGFAC, MELK, ADH4, GAPDH
